Paper: PMC11887101
Source: Rummagene, which extracts columns of genes from supplementary tables. Genes are given as human symbols even where the study used another organism, and not in the table's order.

Column: 12711_2025_Article_960.nxml-Table_3-Gene
Genes (6): PTPRO, ARG1, KMO, FADS6, MDC1, GFI1B

Column: 12711_2025_960_MOESM1_ESM.xlsx-Table_S14-Unnamed_5
Genes (912): CASKIN2, ETV3, CC2D1A, CD300C, VAV2, ZBTB11, SPON1, DNAJA4, CIAO2B, LYVE1, CCDC194, NAT9, NHERF1, OR11H6, SACK1D, NTN4, APOD, CARM1, POPDC1, B9D1, NFILZ, RRP12, RNF39, KARS1, APEX1, ANKLE1, DENND11, TSC1, RRAD, MTHFD1, ACTR5, GCM2, EXD2, TSC2, DNAI2, MTMR6, GSTA1, MICAL2, TSPAN9, DNAI3, RHBG, PLCZ1, GNL1, LOXL4, SMPD3, TAS2R4, ITGA4, ADAMTS13, NOXO1, PARP2, FADS2, SDS, LURAP1, TSEN54, DNASE2, ITPRID2, FADS3, LBP, SP110, ELL3, MIEF2, NUDCD1, BGLAP, EFCAB3, EXOC3L1, OSGEP, TMEM9B, SLC16A14, FDXR, WDR31, VPS18, BDH1, CSKMT, HNRNPM, TBC1D2B, ENPEP, CFAP77, ADAMTS15, DYNC1LI2, IL17F, B4GALT2, SUSD6, TMEM200A, TTC24, IER5, SLC38A12, MIER2, TSPAN1, SACK1B, TGM5, ARMC6, LZTS2, OR6S1, UNK, TAF9, SLC19A1, PLPPR3, HOXD11, ZNF653, INO80, LAMC3, EML3, RHCG, PREP, PRCC, PROK1, RAB3IL1, FOXM1, GALNT10, PPP1R16B, ADGRL1, SYBU, ZNF511, ARHGAP45, EDC4, BCAR1, UNKL, PDP2, RPL3L, BCO1, RAB37, TRHR, OAS1, SHMT1, CNIH3, GPR142, CENPN, FHOD1, LDLR, TMEM138, USP47, BRME1, CNN2, ALG14, C6orf136, TRIM15, CCDC9B, ARID3A, OR11H4, LTA4H, TMC8, UQCC3, NFATC3, RALGAPB, E2F4, DHX16, PLEKHD1, MIPEP, RNASEH2A, ANKRD34C, CYP2E1, EHF, SRSF5, CCN2, PSKH1, HDGF, CCNB1, LHX5, TMC6, EVX2, CSRP3, MAST1, UBTD1, TSPEAR, LDHD, GPATCH4, TINAG, POLR2M, RWDD3, SFRP5, HOXD3, CDK7, TRIM65, FRAT1, ANGPTL8, DENND2B, MAK, PAK1IP1, F2RL3, NUP85, AGK, ENKD1, TNFRSF19, JMJD4, RITA1, UBXN1, MATCAP1, HOXD10, COLGALT1, POLRMT, C6orf15, RNF151, ADAT1, YJU2B, WDR18, EPS8, SEPTIN9, TKFC, TRIP12, TPGS1, SARDH, OCEL1, SQLE, SMARCA4, ACSL5, BTBD10, SAMD3, PLPP2, PRTN3, LRP1B, MRPL22, MAPT, MRPS34, RBM19, ALDH3A1, ELOVL2, HYKK, RPH3A, C2CD4C, SURF1, MBL2, FAR1, PNP, ATMIN, NRIP3, TMEM205, PRDM12, ANKRD2, CMIP, FGL1, NVL, LMNA, NASP, MLIP, TESK2, RIMBP2, ZNF219, TK2, TOM1L2, CES5A, SLC2A12, MRPL24, ZFYVE27, CDK17, MYMK, CCDC54, STX6, CYP24A1, OVGP1, SURF6, CTSH, MEF2B, KLHL25, WEE2, HYPK, DDR1, ROM1, RFX1, TMEM125, ADAMTS10, ABCF1, BSPRY, CHRNA3, ENPP1, C1QTNF8, GPHN, ZNHIT6, CRTAC1, C16orf46, DDX54, FAM174B, IFT140, HAL, ANPEP, SUGP2, RPL24, THAP5, NSUN4, KLHL27, REXO4, PGLS, USH1G, PLCG2, ACP5, IGFALS, OIP5, PEAR1, CPSF7, FBF1, EIF2AK4, ABCA7, SIN3B, DNAH17, CCHCR1, ADGRA1, WDR77, DOCK6, NUFIP2, RHNO1, RGL3, R3HDM4, EAPP, CYB561A3, FAXDC2, PLEKHH1, TPCN1, NAV2, SLC46A2, SAP30L, GCNT2, ATAT1, NRM, TTC5, PSMB10, ZNF143, DERA, ELOVL1, SACK1G, AZU1, THAP11, SUGP1, SZT2, MTMR7, CCN1, CDC27, CENPT, ELL, METTL17, PAQR8, FKBP8, TRIM47, NME3, CACNA1E, FUBP3, SEMA4A, TP53I13, FEN1, ABTB2, SLC8B1, ADTRP, NSRP1, B3GAT3, LLGL2, PGA5, FADS6, MAPK7, RASSF10, MED22, NAT10, THSD8, MICU3, TEP1, TCF19, KANK2, PRR3, AGRP, BCAN, MPL, MTA2, ZFYVE19, IER3, BRD3, SURF2, NDUFB8, TICRR, PLEKHG3, MYO1F, CCDC38, ARG1, RNF126, BMAL1, CDH5, HSF4, RASAL1, RECQL5, SYT7, KISS1R, LCAT, OR11H7, MAST2, RLN3, SYNGR2, CRTC1, KIF7, SLC2A6, TRIB1, ITGB4, WDR93, NEDD9, SEC31B, DPH2, IRAG1, SURF4, MEIOB, DKK3, SOX8, CALY, FANCI, HOXD1, AOAH, FAM163B, RMDN3, CGNL1, BEAN1, MGAM, DHX35, CDSN, SLC9A5, CKLF, MED23, NDUFAF1, PDGFRL, GLMP, GPX4, FADS1, TRIM40, ITM2C, FUOM, MARVELD1, MGAM2, CERKL, B3GNT9, STKLD1, FH, EDDM3B, PKD2L1, NUBP2, IVD, ACSBG1, KNDC1, KLF17, EDN1, GBGT1, CAT, FBXO5, PIGH, KIF19, KCNA10, ECHS1, ELK3, EPN2, HAPLN3, POMGNT1, PTH, MTUS1, HMCN2, SENP5, CDR2L, RFXANK, ZFP1, BICC1, RNF183, PRMT7, PMF1, TOE1, C6orf52, SNAP47, KIAA1614, ADGRD1, METTL25B, CES3, FRAT2, CENPW, SYDE2, ADAMTS7, MAU2, MARVELD2, LLGL1, SSTR5, FGF20, SLC6A2, SYNGR3, SCLT1, SLC44A3, OTOP3, SLC47A2, NFIX, HAPLN2, FKBP15, STX2, FCHO1, KMO, ZNF217, AK8, ISG20L2, WNT3A, ARHGAP18, CFAP144, AVPI1, GPR55, LARP1B, LRRC1, PAQR6, ZNF598, TMEM26, BMS1, NCBP2, CIB2, CCDC154, EXOSC1, NPAS3, MMACHC, TGM7, SYCP2L, MEF2D, MYO9B, NANOS3, GNAO1, MDC1, HID1, MFAP4, TOP3A, ABHD2, RAD17, RGS3, TTYH2, SMOC1, CARMIL2, CHI3L2, CNOT6, AKAP7, PARP11, TERF2IP, UBE2G2, PKHD1, CACNA1H, SNX30, BSCL2, MED16, GIT1, GRIN3B, WDR26, RANBP10, TECTB, SACS, CD53, ADARB1, PRSS57, CSNK2A2IP, OR5AU1, CTRL, COMP, GABARAPL2, TMED1, ATP6V0B, CSGALNACT2, RSPO3, CRAMP1, FGD6, TSACC, TRIM66, DBH, GALNT16, MESP1, NWD1, DDX28, PDE3B, NRN1L, PEAK1, DISP2, CRACR2A, ADORA3, PAK6, MRPL58, TRIM10, SLF2, SLC31A1, AMFR, CHIA, CNIH4, RASGEF1A, CNN1, TSPAN3, COL18A1, MAX, FKBP4, SSBP4, HINT3, PLCB2, FLII, SMCR8, KAZALD1, CCDC125, ACAN, DDX11, MVB12A, CHAC1, LRRC41, AMER2, FBXO36, FAHD1, ANKRD13B, HS3ST6, ZNF596, PKD1, MR1, ADGRE5, MMP2, SLC1A2, PGS1, TMEM259, NCAN, IL27RA, TNRC6C, WDR5, PRAM1, TEAD1, VARS2, QRFP, RPP21, CCNDBP1, EGF, SWSAP1, AMDHD1, PTPRF, GPRC5C, CATSPER2, CHP1, AKAP5, GFI1B, EME2, BST2, DDX31, APIP, GAN, NAXE, PRSS37, CENPH, OAS2, MED8, GDF15, NES, TUBGCP2, SLC30A5, ENPP3, ITGB2, SNUPN, ACOX1, PPP1R18, PLIN1, SLC16A5, TMEM69, LINGO1, GGA3, PDE1A, LMF1, CCDC177, JUNB, HIVEP1, HOOK2, MYCT1, MRPS18B, UBR1, SLC47A1, PLVAP, USHBP1, C1orf210, TCF12, ELMO3, HOXD4, NR2F6, TSR3, CFAP46, BTBD17, RNASE4, GNPTG, PDHX, SMG5, MRI1, MFSD8, STRC, MTG1, OGFOD1, PTX4, DRC3, DPEP2NB, BAIAP3, TMEM14A, ITGB3, CBFB, TMED3, SPPL2C, LRRC71, F3, KCNV1, ZSCAN29, PALM3, NTRK1, HAND1, SCGB1D1, PSORS1C2, GALNT18, ALDH3A2, BAHD1, MAF, TMEM244, KLF1, SDHAF2, TAS2R3, ZPLD1, DRG2, SREBF1, HDHD3, CCDC24, SH2D7, GRIN2C, SERINC4, LRIF1, EPB42, SERF2, SH2D2A, CIMAP1D, SLC39A9, EFCAB5, E2F8, ATPAF2, ELF5, RAI1, SCGB1A1, SCART1, MTRF1L, GPR176, INSC, RLBP1, ZSWIM4, ANO8, CDH16, TIMM29, PRDX1, AFMID, PAX2, HIF1AN, CMTM3, WDR76, BCL10, WNT9A, VEZT, GALC, DAGLA, GFOD2, RHOBTB1, TRIM26, SLCO3A1, CLCN7, ZBTB25, RXRA, SBNO2, MELTF, IRX6, IQGAP3, RAD51, ABL1, INTS5, HAPLN4, POLR1H, TLCD4, GDF1, TELO2, MISP, MAPK8IP3, JADE1, NRIP2, SPTB, RIPOR1, RAD54L, BCAS1, GOLGA7B, PI4K2A, SLC12A4, EFHC1, FBN3, FGF22, CEL, YIPF2, ESRP2, KCNA2, GTPBP3, GEMIN5, RNF112, BUB1B, CD44, KLHL33, RASGRF1, ZDHHC13, SDSL, PLBD2, LIN28B, EBNA1BP2, PKD1L2, INCENP, ATP8A2, TMEM79, DCAF15, MAP1A, TMEM94, ARHGEF11, CEP97, AKIP1, SLC27A1, PPP1R36, ACD, CA7, SFXN3, C10orf62, NHERF2, SLC25A19, TLX1, ABHD15, AKR1A1, PRMT8, C16orf86, TMEM161A, MCOLN3, SNX19, DDA1, NUP58, FSIP1, TRMT11, TMEM62, PPP1R10, NT5C, UNC13D, ADAMTSL2, HCN2, MMS19, LPCAT2, MRPS7, AIF1L, TULP3, SMIM5, AMPD3, FIBCD1, MORN4, TIE1, FLT4, BBX, OR2Z1, DENND2D, BEST1, ADAM8, DNM2, TBL3, CSPG4, KDM4A, BPI, ADAMTS8, LRRC10B, ALKBH5, DPEP3, TEAD4, TSPAN11, ASS1, SLC25A42, DCAF5, CD300LB, PIK3C2G, STK33, KANK3, NOL3, TK1, GPAM, PCM1, INSRR, LARP1, SSBP1, LRRC25, ITFG2, TP53BP1, TUBB, RNASE10, SPACA9, LYL1, GPR107, VPS37A, SLC39A2, EIF4G2, NFKBIZ, CHRNA5, KCNA3, CCDC196, SPINT1, GPBP1L1, POLG, TMEM231, TRIM39, HOXD12, SLC5A10, SLC6A9, ASRGL1, NUP214, DRC10, C9orf43, VWCE, FUT8, CLEC5A, EPOR, TEX52, NACC1, JPT2, ST8SIA2, DPEP2, PHAF1, RET, TMEM208, PTPRO, PARD6A, PERCC1, DNER, DTX1, SLC7A2, CHURC1, HYI
